Gene lists read by software from the paper's tables and supplementary files (Rummagene). Names were converted to human gene symbols, whatever the organism studied; row order is not kept.

Genes (7): ADAR, ALDH3A2, CTSC, DSE, DSP, DST, SIL1
Column: tlsr_35-3-215.nxml-Table_6-Sample_code

Paper: PMC11507966
